Paper: PMC12008981
Gene lists read by software from the paper's tables and supplementary files (Rummagene). Names were converted to human gene symbols, whatever the organism studied; row order is not kept.

Column: 12935_2025_Article_3758.nxml-Table_1-Genes_groups
Genes (8): ZEB1, TWIST1, SNAI1, ABCC1, ABCB1, KLF4, SOX2, NANOG
